Paper: PMC9313928
Gene lists read by software from the paper's tables and supplementary files (Rummagene). Names were converted to human gene symbols, whatever the organism studied; row order is not kept.

Column: ECAM2022-8211941.nxml--Targets
Caption: in Figure 6. The specific information of the 13 core targets is listed in **Table 2**  The specific information of the 13 core targetsTP53MAPK1JUNHSP90AA1AKT1ESR1MYCRELAFOSRB1CCND1HIF1ACDKN1A
Genes (13): MAPK1, CDKN1A, RB1, HIF1A, MYC, RELA, AKT1, FOS, HSP90AA1, TP53, CCND1, JUN, ESR1
